Paper: PMC9589149
Gene lists read by software from the paper's tables and supplementary files (Rummagene). Names were converted to human gene symbols, whatever the organism studied; row order is not kept.

Column: Table2.XLSX-Table_S2-Table_S2_Screening_and_identification_of_the_Signature_genes
Caption: Click here for additional data file
Genes (457): ABCA8 ABCE1 ABCF2 ABI3BP ADGRF5 AGMAT AHCY AIMP2 ALYREF ANKDD1B ANLN ARHGAP11A ARHGEF39 ASF1B ASPA ASPM ATAD2 ATP13A4 ATP5F1C ATP5MC3 AUNIP AURKA AURKB BANF1 BCL2L12 BIRC5 BLM BOLA3 BOP1 BORA BRCA1 BTNL9 BUB1 BUB1B BUB3 C16orf89 C1QBP C1QTNF7 C9orf40 CACYBP CASS4 CBX3 CCDC34 CCDC59 CCDC86 CCNA2 CCNB1 CCNB2 CCNE1 CCT2 CCT3 CCT4 CCT5 CCT6A CCT7 CCT8 CD1E CDC20 CDC25A CDC25C CDC45 CDC6 CDC7 CDCA2 CDCA3 CDCA4 CDCA5 CDCA8 CDK1 CDKN3 CDT1 CENPA CENPE CENPF CENPH CENPI CENPK CENPL CENPM CENPN CENPO CENPU CENPW CEP55 CHAF1A CHCHD3 CHEK1 CHRDL1 CIP2A CKAP2L CKS1B CKS2 COA4 COA6 COA7 COPS6 CPAMD8 CPSF3 CREBRF CTSH CTSV CX3CR1 CYC1 CYCS CYP4B1 CYP4Z1 DARS1 DCAF13 DCUN1D5 DDIAS DENR DEPDC1 DEPDC1B DIAPH3 DKC1 DLGAP5 DNA2 DNAJC9 DPYSL2 DSCC1 DTL DTYMK DYNLL1 E2F8 EBNA1BP2 ECT2 EEF1AKMT4 EFCC1 EIF2B1 EIF2S2 EIF4A3 EIF4EBP1 EIF5A EME1 EMG1 ENOPH1 ENTREP1 ERCC6L ERH ESCO2 ESPL1 EXO1 FAAP24 FAM111B FANCA FANCD2 FARSB FASTKD4 FBXO45 FEN1 FIRRM FKBP4 FOXM1 GAPDH GGH GHRL GINS1 GINS4 GMNN GMPS GNG7 GNPNAT1 GPI GPN1 GRIA1 GTSE1 H2AX H2AZ1 HASPIN HAT1 HDGF HELLS HJURP HLF HMBS HMCN2 HMGA1 HMMR HNRNPC HPRT1 HPSE2 HROB HSPD1 HSPE1 INCENP INTS13 IQGAP3 KCNA5 KIF11 KIF14 KIF15 KIF18A KIF18B KIF20A KIF20B KIF23 KIF2C KIF4A KIFC1 KNL1 KNSTRN KPNA2 LDHA LIN9 LMNB2 LRR1 LRRC42 LRRC59 LSM12 LSM5 LTC4S LYAR MAD2L1 MAIP1 MAN1C1 MASTL MCM10 MCM2 MCM4 MCM5 MCM6 MDH1 MELK METTL5 MFAP4 MGP MIS18A MIX23 MKI67 MRGBP MRPL12 MRPL13 MRPL15 MRPL21 MRPL44 MRPL47 MRPL51 MRPL52 MRPL9 MRPS10 MRPS12 MRPS16 MRPS35 MS4A2 MS4A4E MTBP MTCH2 MTERF3 MTFR2 MTHFD2 MUSK MYBL2 MZT1 NABP2 NCAPD2 NCAPG NCAPG2 NCAPH NDC1 NDC80 NDUFA12 NEIL3 NEK2 NFIX NIFK NOL11 NOLC1 NOP16 NOP56 NPM3 NTRK3 NUDCD1 NUDT1 NUF2 NUP107 NUP37 OIP5 OLA1 ORC1 PA2G4 PAICS PARPBP PBK PCLAF PCNA PDCD2L PDCD5 PDCL3 PFDN2 PFDN4 PFN2 PGAM1 PHB1 PIGR PIMREG PKMYT1 PLK1 PLK4 PNO1 PNP POC1A POLD2 POLE2 POLQ POLR1G POLR2H POLR3G POMP POP7 PPAT PPIA PPIF PPM1G PPP1CC PPP1R14B PRMT1 PRMT5 PRPF19 PRR11 PSMA4 PSMA5 PSMB4 PSMB5 PSMB7 PSMC4 PSMD11 PSMD14 PSMD2 PSME3 PSRC1 PTGES3 PTTG1 PWP1 RAB44 RACGAP1 RAD51 RAD51AP1 RAD54B RAI2 RAN RANBP1 RFC2 RFC3 RPF2 RPL39L RPLP0 RRM1 RRM2 RSPO1 RUMY1 RUMY2 RUMY3 RUMY4 RUVBL1 RUVBL2 SACK1D SAPCD2 SASS6 SCN2B SCN7A SEC61G SELENOI SEM1 SF3B6 SGO1 SGO2 SHCBP1 SIGMAR1 SKA1 SKA3 SLBP SLIRP SLIT3 SMC2 SNRPA1 SNRPB SNRPD1 SNRPD2 SNRPE SPAG5 SPC24 SPC25 SPDL1 SRM SRSF9 SSBP1 SSRP1 STIL STIP1 STRAP SUMO2 SUSD2 SYNE1 TACC3 TACO1 TBC1D31 TCP1 TDG TEAD4 TEDC2 TESMIN TEX30 THOC3 TIMCC TIMELESS TIMM23 TIMM8A TK1 TMPO TMPRSS2 TOMM40 TOP2A TPI1 TPRKB TPX2 TRIAP1 TRIP13 TRMT10C TROAP TTK TUBA1B TUBA1C TUBB TUBG1 TYMS UBA2 UBE2C UBE2N UBE2S UBE2T UBE2V2 UHRF1 UMPS UNG UQCRH UTP6 VDAC1 VDAC2 VDAC3 VEGFD VIPR1 VSIG2 WDHD1 WDR62 WDR75 WDR76 XPOT XRCC2 YARS2 YEATS4 ZC3H15 ZC3HC1 ZDHHC11B ZNF367 ZNF540 ZWILCH ZWINT
